Gene lists read by software from the paper's tables and supplementary files (Rummagene). Names were converted to human gene symbols, whatever the organism studied; row order is not kept.

Genes (7): ACTN2 GAPDH LIN28A NANOG POU5F1 SOX2 TNNT2
Column: 41598_2023_Article_37235.pdf-0-Gene_symbol

Paper: PMC10310705
